Paper: PMC8880587
Gene lists read by software from the paper's tables and supplementary files (Rummagene). Names were converted to human gene symbols, whatever the organism studied; row order is not kept.

Column: pharmaceutics-14-00425.nxml--System_No
Caption: formulations. The compositions of PGZ loaded selected liquid self-nanoemulsifying formulations (L-SNEDDS) are shown in **Table 2**  The composition of selected liquid self-nanoemulsifying formulations (L-SNEDDS)(I)Oil: Capryol 90Surfactant: Cremophore ELCosurfactant: Transcutol HPS18S19S21(II)Oil: Capryol 90Surfactant: Cremophore ELCosurfactant: Propylene GlycolS24S30(III)Oil: Capmul MCMSurfactant: Cremophore ELCosurfactant: Propylene GlycolS23
Genes (6): RPS23, RPS19, RPS24, RPS21, RPS18, FAU
